Gene lists read by software from the paper's tables and supplementary files (Rummagene). Names were converted to human gene symbols, whatever the organism studied; row order is not kept.

Genes (14): AGER CNN1 GAPDH MMP1 MMP2 MMP3 MMP7 MUC5AC MUC5B S100A12 SCGB1A1 SCGB3A2 SFTPD TP63
Column: 41536_2025_440_MOESM1_ESM.pdf-7-Antigen

Genes (1430): A4GNT ABCA1 ABCA10 ABCB1 ABCC4 ABCC5 ABCC8 ABCC9 ABI3BP ABL1 ABLIM1 ABLIM2 ACER3 ACKR2 ACOXL ACSL6 ACSM1 ACTA2 ADAM12 ADAM19 ADAM22 ADAM9 ADAMTS10 ADAMTS5 ADAMTS9 ADAMTSL4 ADAP2 ADCY8 ADGB ADGRD1 ADGRG1 ADGRG6 ADGRG7 ADGRL2 ADGRL3 ADGRL4 ADIRF ADRA1A AEBP1 AFAP1L2 AFF2 AFF3 AGBL3 AGBL4 AGER AGFG2 AGR2 AHNAK AK7 AK8 AK9 ALDH1A1 ALDH1A2 ALDH1L2 ALOX12 ALS2 AMPD3 AMPH ANGPT1 ANGPT2 ANK2 ANK3 ANKFN1 ANKH ANKMY1 ANKRD1 ANKRD50 ANKS1B ANLN ANO2 ANOS1 ANXA1 ANXA3 ANXA8L1 AOAH AP1S2 AP1S3 APOA1 AQP4 AQP5 AR ARAP2 ARFGEF3 ARHGAP11A ARHGAP18 ARHGAP21 ARHGAP24 ARHGAP28 ARHGAP32 ARHGAP42 ARHGAP44 ARHGAP6 ARHGEF26 ARHGEF28 ARHGEF3 ARHGEF38 ARHGEF39 ARHGEF6 ARL15 ARL5C ARMC2 ARMC3 ARMH1 ARPP21 ASIC2 ASPM ATAD2 ATM ATOSA ATP10D ATP2A3 ATP2C2 ATP6V0A4 ATP6V1G3 ATP7B ATP8A1 ATP8A2 ATP8B4 AURKB AUTS2 AZGP1 B3GALNT1 B4GALNT2 B4GALT4 B4GALT5 B4GALT6 BAAT BACH2 BANK1 BASP1 BBS9 BCAM BCAR3 BCAS1 BCAT1 BCL11A BCL11B BHLHA15 BICD1 BICDL1 BLK BLM BMAL2 BMP3 BMPER BMPR1B BMX BNC1 BNC2 BRCA1 BRIP1 BRME1 BTG2 BTK BTLA BUB1 BUB1B C3 CA12 CA8 CABCOCO1 CACHD1 CACNA1C CACNA1E CACNA1H CACNA2D3 CADM1 CADPS2 CAMK4 CAPN13 CAPN9 CAPSL CATIP CAV1 CBFA2T3 CBLB CCBE1 CCDC138 CCDC141 CCDC146 CCDC170 CCDC175 CCDC178 CCDC18 CCDC180 CCDC187 CCDC24 CCDC30 CCDC39 CCDC40 CCDC60 CCDC78 CCDC81 CCL21 CCL28 CCN1 CCN2 CCNA2 CCNB1 CCNF CCR7 CCSER1 CD163 CD19 CD2 CD200 CD22 CD226 CD244 CD247 CD27 CD274 CD28 CD33 CD3E CD3G CD4 CD40 CD5 CD55 CD6 CD79A CD79B CD9 CD96 CDC14A CDC20 CDC25C CDC42BPA CDC42BPB CDCA2 CDCA3 CDCA7L CDH1 CDH13 CDH17 CDH6 CDHR4 CDK1 CDK14 CDK6 CDKL4 CDKN1A CDKN2B CDON CDRT4 CEACAM4 CELF2 CENPE CENPF CENPI CENPK CENPP CENPT CEP112 CEP126 CEP152 CEP55 CERKL CFAP100 CFAP206 CFAP221 CFAP251 CFAP299 CFAP43 CFAP44 CFAP45 CFAP46 CFAP47 CFAP52 CFAP54 CFAP61 CFAP65 CFAP70 CFAP74 CFAP77 CFAP92 CFAP95 CFAP97D2 CFD CGN CGNL1 CHL1 CHN1 CHN2 CHRM2 CHRM3 CHST1 CHST11 CHST9 CIMAP1B CIP2A CIT CKAP2 CKAP2L CKB CLCA1 CLCA2 CLCNKA CLDN10 CLEC10A CLEC4D CLIC5 CLMN CLNK CLSPN CMKLR2 CMTM4 CMTM8 CNKSR2 CNKSR3 CNTLN CNTNAP2 COBL COBLL1 COL11A2 COL12A1 COL13A1 COL15A1 COL21A1 COL23A1 COL28A1 COL4A1 COL4A3 COL4A4 COL4A6 COL5A2 COL6A5 COL6A6 COLEC12 CORO2B CP CPA3 CPAMD8 CPD CPED1 CPNE8 CPO CR1 CR2 CRACR2A CREB3L1 CREB3L4 CREB5 CRIM1 CRIP3 CRISPLD2 CRTAM CRYBG3 CSGALNACT1 CSPP1 CSTB CTNNA3 CTNND2 CTSW CTTNBP2 CUX2 CXADR CXCL12 CXCL17 CXCR5 CYP2A7 CYP2F1 CYSLTR1 CYTH3 DAAM2 DAB2 DACH1 DAPK2 DAPL1 DAW1 DBF4 DCDC1 DCK DDHD1 DDX11 DENND1B DENND2A DENND4A DENND5B DEPDC1 DEPDC1B DERL3 DGKG DGKH DGKI DIAPH3 DKK2 DLEC1 DLG1 DLGAP5 DMBT1 DMD DMXL2 DNA2 DNAAF11 DNAH1 DNAH10 DNAH11 DNAH12 DNAH2 DNAH3 DNAH5 DNAH6 DNAH7 DNAH9 DNAI1 DNAI2 DNAI3 DNAI4 DNAI7 DNAJC6 DOCK10 DOCK5 DOK6 DPF3 DPP4 DRC11 DRC3 DRC7 DSCAML1 DSCC1 DST DTL DTX1 DUOX2 DYNC2H1 DYNC2I1 DZIP1L EAF2 EBF1 ECT2 ECT2L EDA EDEM3 EDIL3 EDN1 EDNRB EFCAB11 EFCAB6 EFHC1 EFHC2 EFNA5 EFR3B EGF EGFR EHF ELAPOR2 ELF5 ELL2 ELL3 EML6 EMP1 EMP2 ENPP1 ENPP2 ENTREP2 EPAS1 EPB41L1 EPB41L2 EPB41L3 EPB41L4A EPB41L5 EPCAM EPDR1 EPHA6 EPHB1 EPHB2 ERBB4 ERG ERICH3 ERN1 ERN2 ESCO2 ESPN ETNK1 ETS1 ETV5 EVA1A EXO1 EXPH5 EYA1 EYA2 EZH2 EZR F13A1 F3 FAM107B FAM110B FAM13C FAM162B FAM171A1 FAM227A FAM3B FAM3D FAM78B FANCD2 FANCI FANCM FANK1 FARP1 FASLG FAT1 FAT3 FBLN1 FBLN5 FBN1 FBXL13 FBXO15 FCER2 FCGBP FCMR FCN1 FCRL1 FCRL3 FCRL5 FER1L6 FGD2 FGD4 FGF14 FGFR1 FHAD1 FHIP1A FKBP11 FLACC1 FLNB FLRT2 FLRT3 FLT3 FLT4 FMN1 FN1 FOXM1 FRAS1 FRK FRMD3 FRMD4A FRMD4B FRMD6 FRMPD2 FRMPD4 FSIP1 FST FYB1 FYN GAB1 GABRP GADD45A GALC GALNT12 GALNT13 GALNT7 GAPT GAS2 GAS2L3 GAS6 GAS7 GASK1A GATA2 GATA3 GFOD1 GFPT2 GFRA1 GHR GJA1 GJA5 GJC1 GLCCI1 GLDN GLIPR1 GLIS3 GMDS GMPPB GNA14 GNAI1 GNB5 GNG12 GNLY GNPTAB GOLPH3L GP2 GPC4 GPC5 GPC6 GPI GPM6A GPR68 GPRIN3 GRAMD1B GRAMD2B GRAP2 GREB1L GREM2 GRHL2 GRIA1 GRIN2A GRIP1 GRK5 GRM7 GSTA4 GTSE1 GUCY1A1 GUCY1A2 GUCY1B1 GXYLT1 GZMB GZMH GZMK H2AZ1 HAVCR1 HAVCR2 HDAC9 HDC HEG1 HEPACAM2 HEY2 HHIP HID1 HIGD1B HIPK2 HIVEP3 HJURP HM13 HMCN1 HMGB2 HMMR HNF4G HOATZ HOXB3 HPGD HPGDS HPN HPR HS3ST1 HSD17B13 HSD17B2 HSPG2 HTRA1 HVCN1 HYDIN ICA1 ICOS ID2 IFT122 IFT54 IFT57 IGF1 IGF2BP2 IGFBP5 IKBKE IKZF2 IKZF3 IL17RB IL17REL IL18R1 IL2RA IL2RB IL32 IL33 IL33R IL5RA IL7R ILDR2 INCENP INPP4B INPP5B INSC IQCB1 IQCH IQGAP2 IQGAP3 IQUB IRAG1 IRAG2 IRF4 IRS1 ITGA2 ITGA6 ITGA9 ITGAD ITGAE ITGB4 ITK ITPR1 ITPR2 ITPRID1 JAKMIP2 JAZF1 JCHAIN KALRN KANK1 KANK4 KAZN KCNAB1 KCNB2 KCNC3 KCND2 KCNJ15 KCNK17 KCNMA1 KCNN2 KCNN4 KCNQ1 KCNQ5 KHDRBS3 KIAA0319 KIAA0825 KIAA1217 KIAA1671 KIAA1755 KIAA2012 KIF11 KIF14 KIF15 KIF18A KIF18B KIF20B KIF22 KIF23 KIF26B KIF27 KIF4A KIF5C KIF6 KIFC1 KIRREL3 KIT KLHL35 KLRC1 KLRD1 KLRK1 KNL1 KNTC1 KPNA2 KRT15 KRT7 KRT8 KSR1 KSR2 LAIR1 LAMA3 LAMA4 LAMA5 LAMP3 LAX1 LAYN LCA5L LDLRAP1 LEF1 LEPR LGI1 LGI3 LGR4 LGR5 LHFPL6 LIFR LIG1 LIMCH1 LIPG LMAN1 LMNB1 LMNB2 LMNTD1 LMO7 LNX1 LPAR3 LRCOL1 LRGUK LRMDA LRRC43 LRRC7 LRRC71 LRRC74B LRRC8D LRRC9 LRRIQ1 LSP1 LTC4S LTF LURAP1L LUZP2 LVRN LY86 LYPD6 LYZ MACF1 MAGI1 MAML2 MAP2 MAP3K21 MAP7 MAPK10 MAPK13 MAPK15 MAPT MARCHF3 MAST4 MCAM MCC MCF2L2 MCM10 MCTP1 MCTP2 MECOM MED12L MEDAG MEF2C MEGF6 MEIKIN MEIS1 MEIS2 MELK MET MFGE8 MGAM2 MGAT5 MGP MICAL2 MID1 MIS18BP1 MKI67 MLF1 MME MMP16 MMRN1 MOB3B MOK MPDZ MPP7 MPPED2 MRC1 MS4A1 MS4A2 MS4A7 MSI2 MSLN MSRB3 MTARC1 MTCL1 MTCL3 MTFR2 MUC13 MUC16 MUC4 MUC5AC MUC5B MYB MYBL1 MYBL2 MYBPHL MYH10 MYH11 MYO18A MYO1E MYO5B MYO5C MYO7A MYOCD MYZAP MZB1 NAALADL2 NAPSA NAV1 NAV2 NCALD NCAM2 NCAPD2 NCAPG NCAPG2 NCKAP5 NCR1 NDC1 NDC80 NDE1 NDST2 NEBL NECTIN3 NEDD4L NEGR1 NEIL3 NEK10 NEK11 NEK5 NES NEURL1 NFIA NFILZ NGLY1 NHS NIBAN1 NIBAN3 NID1 NID2 NKAIN2 NLGN1 NLRC3 NME9 NNMT NOS1 NOS2 NOTCH3 NOX5 NPY1R NRG2 NRG3 NRP1 NRP2 NRXN3 NSL1 NSUN7 NT5E NTM NTN1 NTN4 NTRK2 NTRK3 NUDT14 NUF2 NXN NYAP2 OBSCN OCA2 OCIAD2 OCLN ODAD1 ODAD2 OPCML OSBPL10 OSBPL3 OSR1 OXR1 P2RX1 P2RY14 P3H2 PACRG PADI1 PAFAH2 PAG1 PAK1 PALLD PALM PALM2AKAP2 PALMD PALS2 PAQR5 PAQR8 PARD3 PARD6G PARP8 PARPBP PATJ PAWR PAX5 PAX9 PBX1 PCDH18 PCDH9 PCED1B PCLO PCOLCE2 PCSK6 PDCD4 PDE10A PDE1C PDE3A PDE3B PDE4B PDE7A PDE7B PDE8B PDGFC PDGFD PDPN PDZD2 PEAK1 PEAR1 PFKFB3 PGM5 PHACTR1 PHLDB2 PHLPP1 PI16 PIEZO2 PIGR PIK3AP1 PIK3R6 PIP4P2 PITX1 PKHD1L1 PKIA PKIB PKP2 PLA2G4A PLA2G7 PLAC8 PLCB1 PLCB4 PLCE1 PLCG2 PLCL1 PLCXD1 PLEKHA2 PLEKHA7 PLEKHG1 PLEKHG3 PLEKHG4B PLEKHS1 PLOD2 PLSCR4 PLXDC2 PLXNA4 PLXNC1 PMEPA1 PMP22 POF1B POLQ POU2AF1 POU2F3 PPARG PPARGC1A PPM1J PPP1R13B PPP1R14C PPP1R9A PRC1 PRDM1 PRDM15 PRDM6 PRDX5 PRG4 PRKAR2B PRKCA PRKCH PRKCI PRKCQ PRKCZ PRKG1 PRKN PROCR PROM1 PROX1 PRRX1 PRSS23 PRUNE2 PSTPIP2 PTCH2 PTGER3 PTGIS PTGS1 PTK2B PTN PTPN13 PTPN22 PTPN4 PTPRD PTPRG PTPRJ PTPRK PTPRM PTPRQ PTPRR PTPRZ1 PVR PVRIG RAB27B RAB30 RAB3C RABL2B RACGAP1 RAD18 RALGPS2 RALYL RAP1GAP2 RAPGEF4 RARB RARRES1 RASGEF1B RASGRF2 RASGRP1 RBFOX1 RBL1 RBM47 RCSD1 REEP1 RELN REXO5 RFTN1 RFX2 RFX3 RGS1 RGS13 RGS17 RGS3 RGS7 RHOJ RNF150 RNF152 RNF180 ROBO1 RORA RP1 RPGR RPGRIP1L RPH3A RRM1 RRM2 RSPH1 RSPO1 RSPO2 RTKN2 RTL4 RUBCNL RUNX1 RUNX3 RYR2 S100P SAMD12 SAMD15 SAMD3 SAMD4A SASS6 SAT1 SAXO2 SBSPON SCARA5 SCEL SCGB1A1 SCGB3A1 SCGB3A2 SCHIP1 SCIN SCML4 SCNN1B SDK1 SEC24D SEL1L SEL1L3 SELENOM SELP SEMA3A SEMA3C SEMA3D SEMA3E SEMA4B SEMA4F SEMA6A SEMA6D SEMA7A SERINC5 SERPINB9 SERPINE1 SERPINE2 SERPINI1 SETBP1 SFMBT2 SFTPA2 SFTPB SFTPC SGIP1 SGK1 SGO2 SH2D1B SH2D2A SH2D4A SH2D6 SH2D7 SH3RF2 SH3RF3 SHANK2 SHROOM2 SHROOM3 SIPA1L2 SIX1 SKA2 SKAP1 SLA2 SLAMF6 SLAMF9 SLC12A2 SLC13A1 SLC15A2 SLC16A1 SLC18A2 SLC1A1 SLC1A4 SLC22A15 SLC22A16 SLC22A23 SLC22A4 SLC24A2 SLC24A3 SLC2A3 SLC30A4 SLC34A2 SLC36A1 SLC38A4 SLC39A8 SLC41A2 SLC44A3 SLC44A4 SLC45A3 SLC4A4 SLC4A5 SLC4A7 SLC4A8 SLC5A9 SLC6A12 SLC6A2 SLC6A5 SLC7A11 SLC8A1 SLC9A2 SLC9A9 SLCO4C1 SLCO5A1 SLIT3 SMAD1 SMC2 SMC4 SNTB1 SORBS2 SORCS1 SOX13 SOX5 SOX6 SPACA9 SPAG1 SPAG16 SPAG17 SPAG6 SPARC SPATA17 SPATA18 SPATA6 SPATS2 SPATS2L SPDEF SPEF2 SPIB SPOCK2 SPP1 SPRYD7 SPTB SRCIN1 SRGAP3 SRPX ST18 ST3GAL3 ST3GAL5 ST8SIA2 ST8SIA4 STAB1 STAT4 STEAP1 STEAP2 STIL STK33 STK38L STK39 STMND1 STON2 STOX2 STPG2 STRIP2 STX3 STXBP5 STXBP6 STYK1 SULF1 SULT1E1 SVEP1 SVIL SYN2 SYNDIG1 SYNE1 SYNPO2 SYNPR SYT10 SYT15 SYT17 SYTL2 SYTL3 TACC3 TACR1 TAMALIN TANC2 TBC1D22B TBC1D4 TBX1 TBX2 TBX21 TC2N TCAF2 TCF7 TCF7L1 TCF7L2 TEAD1 TENM1 TENM3 TENT5C TES TESC TESPA1 TEX9 TFF3 TGFBR3 THBS1 THEMIS THSD4 THSD7B TIAM1 TICRR TIFAB TIMP3 TINAG TJP1 TLCD4 TLL1 TLN2 TLR3 TM4SF1 TMC5 TMCC3 TMEM108 TMEM163 TMEM191C TMEM232 TMEM243 TMX4 TNFAIP8 TNFRSF12A TNS1 TNXB TOP2A TOX TP63 TPM1 TPSAB1 TPST1 TPX2 TRABD2A TRABD2B TRAT1 TRIM2 TRIM22 TRIM37 TRIM72 TROAP TRPA1 TRPC1 TRPC3 TRPC6 TRPM5 TRPS1 TSGA10 TSHZ2 TSPAN1 TSPAN2 TTC21A TTC29 TTC34 TTC6 TTC9 TTK TTLL10 TWIST2 TXK TXNDC11 TXNDC5 UBASH3A UBE2C UBE2S UBE2U UBXN10 ULK2 ULK4 UNC13C UNC5B UPK1B UPK3B UPP1 USP31 USP54 VAV3 VEGFA VEGFC VIPR1 VSIG10 VWA3A VWA3B WDFY3 WDHD1 WDPCP WDR49 WDR62 WDR72 WDR90 WFDC2 WIPF3 WNK2 WNT2 WT1 WWC1 XBP1 XCL1 XKR5 XKRX XRRA1 YAP1 ZAP70 ZBBX ZBP1 ZBTB46 ZBTB7C ZDHHC1 ZDHHC11 ZDHHC14 ZEB1 ZFPM2 ZNF114 ZNF366 ZNF385B ZNF423 ZNF521 ZNF683 ZNF831 ZNRF1 ZPLD1 ZWILCH ZWINT
Column: 41536_2025_440_MOESM3_ESM.xlsx-Ferret_celltype_paper_marker_ge-Gene_marker

Paper: PMC12639051
